Paper: PMC8769308
Gene lists read by software from the paper's tables and supplementary files (Rummagene). Names were converted to human gene symbols, whatever the organism studied; row order is not kept.

Column: pone.0260584.s007.docx-0-A_Common_up-regulated_genes_between_brain_and_lung_metastasis
Caption: Venn diagrams of these DEGs depicted in Fig 2 indicate that 171 up-regulated genes (**S5A Table**)  Common DEGs between brain and lung metastasis cell line from breast cancer.Which are represented A) Common up-regulated genes between brain and lung metastasis cell line from breast cancer. B) Common down-regulated genes between brain and lung metastasis cell line from breast cancer.(DOCX)  Click here for additional data file
Genes (145): ADAM23 ADD2 ADM AHRR AIF1L AMPH ANO2 ANO3 APBB1IP AR BCL2A1 BEX5 BMP2 CASP1 CD28 CHRM3 CHST9 CNN1 CNTN1 CNTN5 CYP24A1 DGKG DOCK10 DOK6 DTNA DUSP1 EAF2 ELMOD1 EMB ENG ENPP2 ESM1 FBLN5 FBXL7 FGF13 FKBP10 FLT1 FOXA1 FZD8 GABBR2 GALNT14 GALNT16 GPR158 GPR37 GPR85 GYPC HAS2 HOXB5 HOXB6 IGFN1 IGSF1 IGSF3 IGSF9B IL13RA2 IL1B IL6R IL7 INSYN2B IQGAP2 KBTBD8 KCNJ12 KCNQ3 KIF6 KISS1 KRT17 KRTAP2-3 LAMA1 LCT LCTL LGALS9C LMO2 MMP1 MMP3 MPP4 MSI2 MSX2 MUC15 MUC5B MYO1D MYO7B NALF1 NCKAP1L NELL2 NKX1-2 NLRP10 NPL NRG2 OR10A3 OVCH2 P3H3 PADI4 PAPPA PARM1 PCDHB2 PCSK5 PDE1C PDGFD PHACTR1 PHGDH PIEZO2 PIK3CG PLCB1 PLCXD2 PLXDC2 POU3F2 PPM1E PRRX1 PTK7 PTPRN2 RAPGEF5 RASEF RERG RNF150 ROBO1 ROBO2 RTN1 SAMD5 SEL1L3 SERPINB2 SETBP1 SH2D2A SIDT1 SLC19A3 SMOC1 SNCAIP SOBP SPARC SPOCK1 SRGN SYPL2 SYT16 SYT9 TENM1 TENM2 TENM4 TFAP2C TIE1 TLE2 TMEM40 TRIML2 TTPA WDR72 WNT5A ZG16B ZNF804A

Column: pone.0260584.s007.docx-0-B_Common_down-regulated_genes_between_brain_and_lung_metastasis
Genes (125): ABCA1 ACTBL2 ADAM28 ADGRF1 AKR1C2 ALOX5 ANGPTL2 ANXA8L1 APCS AQP1 AREG ARSI ASTN1 ATP1A2 ATP2B2 B3GNT8 C11orf86 C1orf115 C2 C7orf57 CAMK2A CCDC3 CCDC74A CFP CHI3L2 CLDN2 CLDN4 CLIC3 CMPK2 CNGA1 CNKSR1 COL1A2 CPNE7 CRACDL CREG2 CRTAM CST1 CST4 CST6 CX3CL1 CXCL16 CYGB CYP1B1 DRC11 EPHX2 FAM107A FANK1 FOLR1 FPR1 FPR2 GASK1B GGT1 GSN GYG2 HSD3B1 HSPB8 HTRA3 IFI27 IL1RN IL32 JAG2 JCAD KEL KIF26B KNDC1 LAIR2 LBH LGALS12 LRRC61 LUM MUC1 MVB12B MYCBPAP NXF3 NYAP2 PBX1 PCDH1 PI16 PLAAT2 PLAAT4 PLAAT5 PLEKHS1 PLXNA4 PRDM16 PRELP PRSS2 PSG1 PSG5 RAB7B RARRES2 RBM47 RFLNA RNASE1 RNF224 RSAD2 SACK1H SCNN1A SEMA5A SERPINA1 SLC13A3 SLC29A4 SLC30A10 SLC34A3 SLC7A4 SMKR1 SNCG SORL1 SOST SPINK4 SPON2 SUSD2 SYT12 TCN1 TMEM130 TNFSF10 TNS4 TP53I11 TRIM29 TSPOAP1 TTLL2 UNC5B VSTM4 VTN VWA1 ZP3

Column: pone.0260584.s012.docx-0-Name
Caption: GPR37 and FPR1 genes represent significantly (log-rank P = < 0.05) values (Fig 8A, **S10 Table**)  The survival analysis to three types of hub genes.The Type column represents where genes are differentially expressed as specific which is expressed in the brain and doesn’t express in Lung and which are differentially expressed in both Lung and Brain tumours that metastasis from Breast cancer. The Name column showed the Gene Symbol of each gene and HR the column represents Hazard Ratio value and also log-rank P column showed each significant (log-rank P = < 0.05) values.(DOCX)  Click here for additional data file
Genes (11): ADRA2C C3 CCR5 CXCL8 FPR1 GNG2 GPR37 LRP2 PLCB2 PTPN6 SAA1

Column: pone.0260584.s011.docx-0-A_Hub_genes_in_the_brain_metastatic_breast_cancer
Caption: S1PR5, CXCL16, and GNAO1 were affected by both CRISPR and RNAi gene knockout methods (**S9 Table**)  CRISPR and RNAi represent the gene knockout methods.Which are implemented on the identified hub genes in the MDA-MB-231 cell line. (*) indicates the genes that are shared between Brain and Lung tumour metastases.(DOCX)  Click here for additional data file
Genes (27): ACKR3 ADRA2C AVPR2 C3 CFP COL18A1 CXCL16 CXCL8 DRD2 EGF GNAO1 GNG2 GNGT2 GPR55 GRM8 HTR1F HTR2C ITGB2 LRP2 MMP9 PLCB2 PLCB4 PTPN6 S1PR3 S1PR5 TIMP1 WNT5A
